Paper: PMC12538973
Source: Rummagene, which extracts columns of genes from supplementary tables. Genes are given as human symbols even where the study used another organism, and not in the table's order.

Column: 12864_2025_12107_MOESM3_ESM.xlsx-raw_data-Unnamed_2
Genes (1034): AAMDC, AARS1, AARSD1, ABCB6, ABCC4, ABCE1, ABCG2, ABHD14B, ABRAXAS2, ACAP2, ACAT2, ACHE, ACLY, ACO1, ACOT7, ACP1, ACSL4, ACSL6, ACTB, ACTBL2, ACTC1, ACTN1, ACTR1A, ACTR1B, ACTR2, ACTR3, ACYP1, ADA, ADD1, ADD2, ADD3, ADISSP, ADK, ADPRS, ADSL, AGFG1, AGO2, AHCY, AHSA1, AHSP, AK1, AKR1A1, AKR1B1, AKR1C3, AKR7A2, ALAD, ALB, ALDH16A1, ALDH1A1, ALDH9A1, ALDOA, AMPD3, ANK1, ANKFY1, ANP32B, ANXA1, ANXA11, ANXA3, ANXA4, ANXA5, ANXA7, AP1B1, AP2A1, AP2A2, AP2B1, AP2M1, AP2S1, AP4S1, APEH, APIP, APMAP, APOBEC3A, APRT, ARF5, ARF6, ARG1, ARHGAP1, ARHGDIA, ARHGDIB, ARIH2, ARL6IP1, ARPC2, ARPC4, ARPC5, ARRB1, ASAP1, ASL, ATG3, ATG7, ATIC, ATOX1, ATP2B4, ATP5F1A, ATP6V0D1, ATP6V1A, ATP6V1B2, ATP6V1E1, ATP6V1G1, ATP6V1H, ATP7A, ATXN3, AZU1, BAG6, BCAM, BID, BKGD, BLMH, BLVRA, BLVRB, BMP2K, BOLA2B, BPGM, BPNT1, BROX, BSG, BTF3L4, C2CD5, C3, CA1, CA2, CA3, CAB39, CAB39L, CAD, CALM1, CALR, CAMP, CAND1, CAP1, CAPN1, CAPNS1, CAPZA2, CAPZB, CARHSP1, CARM1, CARS1, CASP3, CASP6, CAST, CAT, CBR1, CC2D1A, CCDC124, CCDC141, CCT2, CCT3, CCT4, CCT5, CCT6A, CCT7, CCT8, CD2AP, CD44, CD47, CD55, CD58, CD59, CDC37, CDC42, CDC50A, CDK6, CFL1, CHMP4A, CHMP4B, CHORDC1, CILP, CLIC1, CLIC2, CLIC4, CLTB, CLTC, CMBL, CMPK1, CNDP2, CNP, CNRIP1, COASY, COL14A1, COPS2, COPS3, COPS4, COPS5, COPS6, COPS7A, COPS8, COPZ1, CORO1A, CORO7, CPNE1, CPNE3, CPPED1, CR1, CRK, CRKL, CRLF3, CSDE1, CSE1L, CSNK1A1, CSNK2A1, CSTA, CSTB, CTPS1, CTPS2, CTSG, CTTN, CUL1, CUL2, CUL3, CUL4A, CUL5, CYB5R3, CYBRD1, CYRIB, CZIB, DAAM1, DARS1, DBNL, DCAF11, DCAF6, DCTN1, DCTN2, DCTN3, DCTN5, DCTN6, DCUN1D1, DCXR, DDB1, DDI2, DDT, DDX17, DDX19A, DDX39A, DDX60L, DEFA1B, DERA, DHRS11, DHX9, DIAPH1, DMTN, DNAJA2, DNAJA4, DNAJB1, DNAJB2, DNAJC9, DNM1, DNM2, DNPEP, DPP3, DPP9, DRG2, DSP, DSTN, DTD1, DTD2, DTYMK, DUSP23, ECHDC1, ECPAS, EEF1A1, EEF1D, EEF1G, EEF2, EEFSEC, EHBP1L1, EHD1, EIF1AX, EIF2B1, EIF2D, EIF2S1, EIF2S2, EIF3CL, EIF3J, EIF4A1, EIF4A2, EIF4A3, EIF4B, EIF4E, EIF4G1, EIF5, EIF5A, EIF6, ELANE, ELOB, ELOC, EML2, ENDOD1, ENO1, ENO2, ENOPH1, ENOSF1, EPB41, EPB42, EPRS1, EPS15, EPS15L1, EPX, EREG, ERP29, ESD, ETF1, EZR, F11R, FABP5, FAF1, FAH, FAHD2A, FAM114A2, FASN, FBXO4, FBXO7, FCSK, FDPS, FERMT3, FGB, FGG, FH, FHIT, FKBP1A, FKBP3, FKBP4, FLG2, FLNA, FLOT1, FLOT2, FN1, FN3K, FN3KRP, FNTA, FSCN1, G6PD, GABARAPL2, GALK1, GANAB, GAPDH, GAPVD1, GART, GBE1, GCHFR, GCLC, GCLM, GDI1, GDI2, GET3, GFAP, GFUS, GGACT, GGCT, GLIPR2, GLO1, GLOD4, GLRX3, GLUL, GMDS, GMPPA, GMPPB, GMPR, GMPR2, GMPS, GNA11, GNAI2, GNAS, GNB1, GNB2, GNL1, GNPDA1, GOT1, GPHN, GPI, GPS1, GPX1, GPX4, GRHPR, GSN, GSPT1, GSR, GSS, GSTM3, GSTO1, GSTP1, GSTT1, GUK1, H1-10, H1-4, H1-5, H2AZ1, H4C16, HAGH, HARS1, HBA2, HBB, HBD, HBE1, HBG1, HBG2, HBM, HBQ1, HBZ, HCLS1, HDDC2, HDDC3, HDGF, HEBP1, HEBP2, HERC1, HGS, HK1, HMBS, HMGB2, HNRNPA1L3, HNRNPA2B1, HNRNPA3, HNRNPAB, HNRNPD, HNRNPH3, HNRNPK, HP, HPCAL1, HPRT1, HRNR, HSP90AA1, HSP90AB1, HSP90B1, HSPA1A, HSPA2, HSPA4, HSPA5, HSPA6, HSPA8, HSPB1, HSPBP1, HSPD1, HSPH1, HUWE1, ICAM4, IDE, IDH1, IFI35, IFIT5, IGBP1, IGLL5, IL18, IMPA1, INPP5D, IPO11, IPO5, IPO7, IPO9, IQGAP2, IRGQ, ISCU, ISG15, IST1, ITGAM, ITPA, JUP, KATNAL2, KCMF1, KEL, KIF5B, KPNA1, KPNA4, KPNA6, KPNB1, KPRP, KRT1, KRT10, KRT14, KRT16, KRT17, KRT2, KRT5, KRT6A, KRT6C, KRT78, KRT86, KRT9, LACTB2, LANCL1, LANCL2, LAP3, LASP1, LCMT1, LCP1, LDB3, LDHA, LDHB, LGALS3, LGALS9, LHPP, LIN7C, LMAN2, LPIN2, LRRC20, LRRC40, LRRC57, LSM3, LTA4H, LTF, LXN, LYPLA1, LZIC, MAEA, MAN2C1, MAP2K1, MAP2K2, MAPK1, MAPRE1, MARK1, MAT2A, MAT2B, MBLAC2, MBOAT2, MCTS1, MDH1, MDP1, METAP2, METTL26, MIEN1, MIF, MMP9, MNDA, MOB1B, MPDU1, MPO, MPP1, MPST, MRE11, MRGPRE, MRI1, MSN, MTAP, MTHFD1, MUC19, MVD, MYADM, MYH10, MYH2, MYH7, MYH8, MYH9, MYL1, MYL11, MYL12B, MYL4, MYL6B, MYO18A, NADSYN1, NAE1, NAGK, NAMPT, NANS, NAP1L4, NAPA, NAPRT, NARS1, NAXD, NAXE, NCAPH, NCBP1, NCSTN, NECAP2, NEDD4, NEDD8, NHLRC2, NIF3L1, NIT1, NIT2, NME1, NMNAT3, NPEPL1, NPEPPS, NPL, NPLOC4, NR2C2AP, NRAS, NRBP1, NSF, NSFL1C, NT5C3A, NUBP2, NUCLEOLIN, NUDCD1, NUDCD2, NUDT1, NUDT5, ODF2, OLA1, OPTN, OR14C36, ORM1, OSBP2, OTUB1, OTUD6B, OXSR1, P4HB, PA2G4, PAAF1, PABPC1, PAFAH1B1, PAFAH1B2, PAFAH1B3, PAGE2B, PAICS, PAIP1, PAK2, PARK7, PAXX, PCBD2, PCBP1, PCBP2, PCMT1, PCYT2, PDAP1, PDCD5, PDCD6, PDCD6IP, PDE12, PDIA3, PDXP, PEA15, PEBP1, PEF1, PEPD, PFAS, PFKL, PFKM, PFN1, PGAM1, PGD, PGK1, PGLS, PGM1, PGM2, PGM2L1, PGP, PGRMC2, PHACTR4, PHB2, PHPT1, PIEZO1, PIP, PIP4K2A, PIP4K2B, PIR, PITHD1, PITPNA, PITPNB, PKLR, PKM, PLAA, PLEKHF1, PLIN3, PLP2, PLPBP, PLSCR4, PMM2, PNP, PNPO, POLR2H, PPA1, PPCDC, PPCS, PPIA, PPIB, PPIH, PPIL3, PPM1A, PPM1B, PPME1, PPP1CA, PPP1CB, PPP1R7, PPP2CB, PPP2R1A, PPP2R1B, PPP2R5D, PPP3CB, PPP5C, PPP6C, PPP6R1, PPP6R3, PRDX1, PRDX2, PRDX5, PRDX6, PREP, PRG2, PRG3, PRKACA, PRKAR1A, PRKCSH, PRMT5, PRPS1, PRPS2, PRPSAP1, PRPSAP2, PRR4, PRTN3, PRUNE1, PRXL2B, PSAT1, PSMA1, PSMA2, PSMA3, PSMA4, PSMA5, PSMA6, PSMA7, PSMB1, PSMB2, PSMB3, PSMB4, PSMB5, PSMB6, PSMB7, PSMB8, PSMC1, PSMC2, PSMC3, PSMC4, PSMC5, PSMC6, PSMD1, PSMD10, PSMD11, PSMD12, PSMD13, PSMD14, PSMD2, PSMD3, PSMD4, PSMD5, PSMD6, PSMD7, PSMD8, PSMD9, PSME1, PSME2, PSMF1, PSMG1, PSMG2, PSMG3, PSPH, PTBP1, PTGES3, PTPA, PTPN11, PTPN6, PTPN7, PTRHD1, PURA, PWP1, PYCR3, QDPR, RAB10, RAB11B, RAB14, RAB15, RAB18, RAB1A, RAB21, RAB2A, RAB31, RAB35, RAB3GAP2, RAB5A, RAB5B, RAB5C, RAB6A, RAB6B, RAB7A, RAB8A, RAB8B, RABGGTA, RABGGTB, RAC2, RAD23A, RALA, RAN, RANBP1, RANBP10, RANGAP1, RAP1B, RAP2B, RARS1, RBM8A, RBX1, RDH11, RDX, REXO2, RFESD, RGS10, RHAG, RHCE, RHD, RHOA, RIC8A, RIDA, RILP, RNASE2, RNASE3, RNF123, RNH1, RNPEP, ROCK2, RP2, RPEL1, RPIA, RPL13, RPL22, RPL7, RPLP0, RPLP2, RPS10, RPS17, RPS20, RPS3, RPS3A, RPS4X, RPS6KA1, RPS6KA3, RPSA, RRM1, RSU1, RTCA, RTN3, RUVBL1, RUVBL2, S100A4, S100A6, S100A8, S100A9, S100P, SACM1L, SAR1B, SCFD1, SCRN1, SCRN2, SCYL1, SDK2, SEC14L2, SEC14L4, SEC22B, SEC61B, SELENBP1, SELENOO, SEMA7A, SEPTIN7, SERP1, SERPINA1, SERPINB1, SERPINB9, SGTA, SH3BGRL, SH3BGRL3, SH3GLB2, SHMT1, SHPK, SKP1, SLC14A1, SLC16A1, SLC29A1, SLC2A1, SLC30A1, SLC37A4, SLC40A1, SLC4A1, SLK, SMYD5, SNCA, SNX12, SNX15, SNX2, SNX5, SNX6, SOD1, SORD, SPINK5, SPTA1, SPTB, SRI, SRXN1, SSB, STAMBP, STAT5B, STIP1, STK24, STOM, STRADB, STX4, STX7, STXBP3, SUGT1, SUMF2, SUMO3, SVIP, SWAP70, SYNCRIP, TAB1, TAGLN2, TALDO1, TANGO2, TARDBP, TARS1, TATDN1, TBC1D17, TBC1D24, TBCA, TBCB, TBCD, TBCEL, TCOF1, TCP1, TDRD12, TGM2, THEM6, THG1L, THOP1, TIPRL, TKFC, TKT, TLN1, TMED2, TMED9, TMEM167A, TMOD1, TMX1, TNNC2, TNPO1, TNPO3, TNS1, TP53I3, TPI1, TPM1, TPM2, TPM3, TPP2, TRIM21, TSC22D4, TSG101, TSN, TSNAX, TTC38, TTLL12, TTN, TTR, TUBA1B, TUBB, TUBB4B, TUBG1, TUFM, TXN, TXNDC17, TXNL1, TXNRD1, UBA1, UBA5, UBA6, UBAC1, UBB, UBE2D3, UBE2I, UBE2K, UBE2L3, UBE2M, UBE2N, UBE2O, UBE2R2, UBE2V1, UBE2V2, UBFD1, UBL4A, UBR4, UCHL5, UFC1, UGGT1, UGP2, ULK3, UMPS, UROD, UROS, USO1, USP14, USP15, USP19, USP24, USP47, USP5, USP7, USP9X, USP9Y, VAC14, VAPA, VARS1, VASP, VBP1, VCP, VIM, VPS13A, VPS13C, VPS25, VPS29, VPS35, VPS37C, VPS4A, VTA1, WARS1, WBP2, WDFY1, WDR1, WDR26, WDR76, WDR77, WDR81, WDR91, WIPI2, WNK1, XK, XPNPEP1, XPO1, XPO4, XPO7, YARS1, YBX3, YOD1, YWHAB, YWHAE, YWHAG, YWHAH, YWHAQ, YWHAZ, ZC3HAV1, ZNF44, ZZEF1

Column: 12864_2025_12107_MOESM3_ESM.xlsx-Adap_vs_Pln-Unnamed_2
Genes (240): ABCC4, ACHE, ACSL6, ACTN1, ACTR1B, ADD1, ADD2, AHSA1, AHSP, AKR1B1, AKR1C3, AKR7A2, ALB, ANKFY1, AP1B1, APOBEC3A, ARG1, ARHGDIA, ARHGDIB, ARL6IP1, ARPC4, ARPC5, ATG3, BCAM, BID, BKGD, BLMH, BLVRB, BSG, CAD, CALR, CAPNS1, CASP3, CASP6, CAST, CCDC124, CCDC141, CCT6A, CD58, CDC37, CHMP4A, CHMP4B, CHORDC1, CLIC4, COASY, COPS3, COPZ1, CTTN, CUL3, CUL4A, CYBRD1, DCAF6, DCTN1, DDX60L, DNAJA2, EEF1A1, EHD1, EIF4A2, EIF4B, ENO1, ESD, EZR, FAF1, FASN, FBXO7, FCSK, FKBP4, FLNA, FLOT2, FN3KRP, GALK1, GAPDH, GBE1, GCHFR, GLIPR2, GMDS, GMPR2, GNB2, GPI, GPS1, GRHPR, GSN, GSS, GSTM3, GSTP1, GSTT1, H2AZ1, HBZ, HDDC3, HDGF, HERC1, HGS, HK1, HMGB2, HNRNPA2B1, HNRNPA3, HNRNPAB, HNRNPD, HNRNPH3, HPCAL1, IST1, ITGAM, KATNAL2, KCMF1, KPNA4, LAP3, LASP1, LPIN2, MAP2K2, MAPK1, MARK1, MAT2B, MCTS1, MDP1, MIEN1, MNDA, MOB1B, MPST, MRGPRE, MUC19, MYL12B, NADSYN1, NARS1, NAXD, NIF3L1, NPL, NPLOC4, NUDCD1, NUDCD2, ODF2, OLA1, OPTN, OSBP2, OTUD6B, OXSR1, P4HB, PABPC1, PAFAH1B3, PAIP1, PAXX, PCBD2, PCBP1, PCBP2, PCMT1, PCYT2, PDAP1, PDE12, PGAM1, PHACTR4, PLP2, PPCDC, PPP1CA, PPP3CB, PRDX1, PRDX2, PRKCSH, PRPSAP1, PRPSAP2, PRUNE1, PSMA1, PSMB1, PSMB5, PSMB7, PSMD1, PSMD8, PSMD9, PSMG3, PSPH, PTBP1, PTPN7, PTRHD1, PURA, RAB35, RAB5C, RAB8A, RABGGTB, RANBP1, RBX1, RGS10, RNASE2, RNH1, RP2, RPLP0, RPS6KA1, RTN3, S100A4, S100A6, SEC22B, SEMA7A, SERPINB1, SERPINB9, SGTA, SH3BGRL3, SH3GLB2, SHPK, SKP1, SLC14A1, SLC30A1, SLC37A4, SNX12, SOD1, SPTA1, SSB, STAMBP, STK24, SUMF2, SUMO3, SYNCRIP, TARDBP, TBC1D24, TBCA, TCP1, THEM6, TIPRL, TKT, TMED2, TNPO3, TP53I3, TPM1, TRIM21, TSNAX, TTLL12, TXNL1, TXNRD1, UBAC1, UBB, UCHL5, UGGT1, USP14, USP47, VPS13C, VPS25, VPS35, VPS4A, WDR76, WDR91, WIPI2, XPO4, YWHAE, ZZEF1

Column: 12864_2025_12107_MOESM3_ESM.xlsx-Accl_vs_Pln-Unnamed_2
Genes (172): ABCC4, ACHE, ACTR1B, AHSA1, AKR1B1, AKR1C3, ANKFY1, ARF6, ARHGDIA, ARHGDIB, ARL6IP1, ARPC4, ATG3, BID, BKGD, BLMH, BTF3L4, CAPNS1, CASP3, CAST, CCDC141, CHMP4B, CLIC4, CLTB, COPS3, CPNE3, CRK, CTTN, CUL4A, DCAF6, DCTN1, DDI2, DDX60L, DNAJA2, DRG2, DUSP23, ECHDC1, EEF1A1, EHD1, EIF2B1, EIF2D, EIF4B, F11R, FASN, FBXO7, FKBP3, FKBP4, FN3KRP, GALK1, GAPDH, GGACT, GMDS, GMPR2, GSTM3, GUK1, H2AZ1, H4C16, HARS1, HBG1, HBG2, HEBP2, HGS, HNRNPA3, HNRNPAB, HNRNPD, HNRNPH3, HSP90B1, INPP5D, ITGAM, KATNAL2, KCMF1, KPNA4, KPNA6, KRT10, LGALS3, LSM3, MAP2K2, MAT2B, MDP1, METTL26, MNDA, MPST, MYL1, NADSYN1, NARS1, NAXD, NIF3L1, NPL, NPLOC4, NUDCD2, ODF2, OLA1, OPTN, OSBP2, OTUD6B, P4HB, PABPC1, PARK7, PCBP1, PCMT1, PCYT2, PDE12, PHACTR4, PHPT1, PIP4K2A, PITPNB, PLP2, PMM2, PPM1B, PPP1CA, PPP3CB, PRDX1, PRDX2, PRKCSH, PRPSAP1, PRTN3, PRUNE1, PSMB7, PSMD9, PSMG3, PTPN7, RAB5C, RAB8A, RAB8B, RGS10, RHCE, RHD, RNH1, RP2, RPEL1, RPLP0, S100A6, S100A8, SDK2, SEMA7A, SEPTIN7, SERPINB1, SERPINB9, SH3GLB2, SKP1, SLC14A1, SLC30A1, SLC37A4, SNX12, SOD1, SRXN1, STAMBP, SYNCRIP, TARDBP, TBC1D24, TBCA, TBCB, TCP1, THEM6, TKT, TLN1, TMED2, TNPO1, TNPO3, TPM2, TRIM21, TSNAX, TXNL1, TXNRD1, UCHL5, UGGT1, USP14, USP47, VPS35, WDR76, WIPI2, ZZEF1

Column: 12864_2025_12107_MOESM3_ESM.xlsx-Adap_vs_Accl-Unnamed_2
Genes (19): CD58, CR1, DDX60L, DRG2, EEF1A1, HBG1, HBG2, HBM, HBZ, METTL26, NANS, NUDCD1, PPCDC, PPP6C, PRG3, RAB6B, RNASE3, S100A8, SHPK
